Paper: PMC7529458 (part 3 of 5)
Source: Rummagene, which extracts columns of genes from supplementary tables. Genes are given as human symbols even where the study used another organism, and not in the table's order.

Column: elife-59885-fig2-data3.xlsx-Phospho_Clustered_output-Gene_names
Genes (2132): NOP2, SRSF5, HIVEP1, RPS6KA3, LRBA, PTPN23, RPP38, RICTOR, LAMTOR1, NOPCHAP1, PLK1, PPFIA1, MAP3K20, NFATC2IP, IQGAP1, PDAP1, SPAG7, MCPH1, PTPN1, SH3PXD2B, CLUH, STAT5A, TICRR, NCAPG2, SPAG9, JPH1, GAPVD1, BANP, CHMP7, EZH2, ESYT1, DONSON, ATXN2, POLA2, NCOA7, AKAP17A, RBM4, TJAP1, FLNA, CDV3, GNL3L, SLX9, ZMYM2, RAD23B, DNAJA1, MKRN2, ARFGAP3, CIT, SREK1, DDB2, SORBS3, MIS18BP1, CLK3, ERMP1, WDCP, CIC, MAGED2, ROR2, HDAC6, EIF5B, SLC16A1, PDS5A, SND1, SYNPO, PRKDC, PDLIM2, SMAD2, TCEA1, NOTCH2, RNF31, PHF3, LMNA, GPS1, USP15, EP300, PMM2, MAP3K21, BAZ1B, ARAF, NUP210, LYSMD1, EXOSC1, HNRNPK, FARSA, NOL8, HSPB1, FIP1L1, SCAF4, WDR74, LIMD1, ZZEF1, BCOR, NUP214, STT3B, TOE1, CUEDC2, ZNF263, NUDT9, DNAJB6, YRDC, RPLP2, BSG, HNRNPA3, TAF7, MYO5A, ZNF639, FAM53B, FNBP1L, FOXM1, RBM6, MAD1L1, USP47, HNRNPM, DNMT1, PDCD2L, KDM3B, DLG1, POLR2C, NDRG1, FLNB, CAMSAP3, MYO9B, NUFIP2, PCF11, MGRN1, NVL, TSC1, TMX1, PKN1, PHKA1, ANAPC2, CBLL1, ABI2, NRF1, RBM17, ZFHX3, GPALPP1, MAP7D1, BLZF1, SPINDOC, HDAC7, HELLS, SSX2IP, ZFC3H1, EMG1, EMD, GORASP2, SETX, RAB31, STUB1, MCRS1, SETD2, UNKL, ARHGEF17, TBC1D23, PUM2, MTFR2, CHD8, MOCS2, CDC16, TRIM44, CKAP2, CDK5RAP2, ABI1, TMCO1, FOXP1, TATDN3, PPIP5K2, PPP6R2, TELO2, MTX3, HMG20A, CDCA3, ORC3, SPTBN2, RPS3A, FLII, NUMB, RERE, FTMT, CSNK1A1, EIF4G1, SMARCE1, SNX17, HDAC2, CEMIP2, IARS1, SLC12A6, CRTC2, KIF2A, KCTD15, ARHGAP32, PAICS, CENPN, LMNB1, CIAPIN1, AIF1L, DMAP1, LARP1, ENO1, HEATR3, ITPRID2, ARHGEF16, HACD3, EPB41L2, DRG2, DENND5B, WIPF2, TRAFD1, EHD4, GTSE1, RBM12B, ARHGAP21, BUB1, REPS1, TCF3, DDX20, SNAPC4, PTDSS1, WDR75, POP1, TBC1D15, IFIT3, ARHGEF5, ZC3H13, CASP2, RBM8A, NUP133, ARHGAP5, PDS5B, CASKIN2, VCPIP1, CSNK1E, SIN3B, FYCO1, LEMD3, CWF19L2, ACSL4, EML4, EYA4, CCDC97, SUV39H2, PRKAR2A, KIAA0930, CBX8, GIPC1, PHF12, ZNF326, SP100, UFD1, PLIN3, SACK1G, APEX2, MSTO1, DNAJC19, BRSK2, TRIP6, UNG, DTL, WDR43, ANTXR1, C2CD5, PRRC2C, TAOK1, CPSF7, YAP1, EIF1AD, SRSF10, MICAL3, PALMD, CXADR, RRP8, NAP1L1, WRN, BZW1, CLINT1, SYNRG, USP24, MLLT10, PSMD14, BCR, PSMD1, SMAD3, LUZP1, TANC1, H1-10, MIDEAS, SPATS2L, CTPS1, XRN2, GIGYF1, HSF1, ELL, XRCC6, G3BP1, NUCKS1, PRC1, AFAP1, BORCS5, ZFR, YY1, MSL3, NUP35, AKAP1, DOT1L, SLC16A3, ACBD6, FGD1, SRSF1, NR2C2, MYO1C, ATG16L1, PFDN5, TRPT1, MPRIP, COPA, TRUB1, KIF5B, STAM, ACTR8, INPP5F, CTDSPL2, GTF3C4, ATAT1, TRAM1, MAVS, DTD1, HMOX1, BRD9, IRF2BPL, TLN2, ARHGAP11A, CLCC1, KITLG, ASAP2, ARHGEF18, CDC42EP2, TMF1, CFDP1, GPATCH4, RIOK1, INTS12, SPART, EDC3, MTFR1, MAP7, PALS1, MID1, PABIR2, ZFYVE26, RLF, ZNF687, SCAMP1, TTLL12, COPE, ZNF629, CCDC88A, TRIM27, PAK4, TRAPPC8, WRNIP1, ZNF148, XRN1, AURKB, MCRIP2, RAB3IL1, TWF1, BIRC5, PIKFYVE, NFXL1, KIAA1143, PSMF1, FKBP15, METAP2, RAB11FIP5, DIAPH3, TKT, PPP1R14B, RIN1, CAVIN2, ZW10, EIF2A, IRF2BP1, HNRNPA2B1, ZNF592, SLC4A7, LIN54, PBK, FSAF1, ZNF318, GTF2I, SNUPN, KTI12, TAB1, BEGAIN, PPP1R12C, ID3, SEC22B, EGFR, PIEZO2, SNRPC, TOM1L1, RBM3, SLU7, MLLT3, VIRMA, TLK2, SUPT5H, EXOC8, RBM5, MPDZ, LIMK1, WTAP, ANAPC7, MTMR1, NOLC1, FYN, MED24, DLGAP5, EIF3F, ZMYM4, NBN, RBM15, HAUS6, RAVER1, BMP2K, PHF20, DOCK5, MPHOSPH8, SEC14L1, NFIA, CD83, ZSCAN20, PACSIN3, FNBP4, PPP4R2, CLASRP, SMARCC1, SAR1A, WRAP53, ATF7, TRIM25, CABIN1, VPS26A, ABCC4, PTPN12, RUBCN, EPS8L2, ANXA1, PSIP1, POLD3, USP20, DTNB, PRKAB1, SCNM1, DPM1, ANKRD17, ZNF24, NDE1, C9orf78, GTF3C3, UHRF1, OSBP, MLH1, CBX4, SH3BP5L, RBM7, BRIX1, ELF2, DLGAP4, PKN2, PPP6R3, PAXBP1, RNH1, AKT1S1, DPF2, EEF1AKMT2, TRIP12, TTF2, PAGR1, COPB2, RALY, NKTR, UBAP2, JMY, LYAR, SPECC1L, BAG1, KLC1, IBTK, RPS6KC1, NUSAP1, EIF3E, MATK, PYM1, KRT18, UCKL1, HDLBP, ORAI1, OSBPL10, DDX42, MTMR6, HSPH1, RSF1, FERMT2, EXOSC10, TAF8, PICALM, WDR11, PARG, FAM117B, FAM76B, BRD1, U2SURP, RNF4, NUCLEOLIN, RAB20, NFKB2, TMEM41B, BCKDHA, OSBPL11, SEC16A, ATP6V1H, EIF5, SCAF1, RAB9A, LARP4B, KMT5C, USP1, WDR26, SF3B2, ZC3H11A, RAP1GAP2, RPP30, YAF2, MIA3, SEC31A, PRR14L, DNM1L, TMEM245, GTF3C1, COX5B, EEF2, FEN1, HSPA1A, NEU3, NMT1, CEP170, NIBAN2, CDC5L, CAAP1, PRKAA1, DDX39B, QPCT, OSBPL9, WAC, GAB2, FHOD1, APEH, RBM25, ACBD5, WDSUB1, RBM39, DNAJC2, CPD, ROCK2, MBD2, ETV6, IGF2BP2, SCFD1, FUBP3, GATAD2A, HNRNPH1, SURF2, EPS15, CDYL, NUP98, MED26, TFAP2C, VDAC2, MSI2, S100PBP, SMPD4, CAPG, PRIM2, MYO19, JADE1, PSMD2, DMXL1, TAOK3, ERC1, MAPRE3, ZNHIT2, ARPC5L, VPS4B, SMNDC1, SNX3, DHX16, TMUB1, TPX2, BORCS6, PHC3, HNRNPAB, RNF214, RECQL5, KPNB1, AHDC1, MFAP1, DSP, UTP11, PDZD8, PML, TRIM3, BMS1, RILPL1, TRMT1, RAMAC, STAT3, SSRP1, MACIR, GCC2, NAA30, BAG3, ANKS1A, TFDP1, FAM53C, SCRIB, CHD3, NCAPD3, ELAC2, ARID1A, RTEL1, CARHSP1, SUB1, TRIM56, VAPB, SMTN, REEP4, KPNA3, TANC2, CAMSAP2, CBX3, NUP42, STMN1, ZNRF2, BLTP3A, DCX, DDX3X, PNPLA6, ABLIM1, CCDC117, INPPL1, SYNJ1, PI4K2A, NEK9, EIF2B5, MAP1S, NFKB1, HMGA1, SRCAP, PIK3C2A, DKC1, USP9X, PARP4, MPHOSPH6, PNPO, CNOT12, VASP, VAC14, KIAA1217, CNOT2, KPNA2, MCM6, DNTTIP2, PPP1R13L, RPP25, RNF213, EXOSC2, MAST2, RAB43, ANKRD39, SF3B1, MYH10, CALD1, HMGN5, MLF2, RAB8A, CLIP1, FBXO28, R3HDM1, HIRA, CLTA, UTP14A, GSE1, ARHGAP10, TMOD3, TRIM28, EDC4, ADAM9, PTDSS2, NCBP2, TSC2, STAU2, RMI1, ZNF446, SMN1, TSEN54, PTS, BUD13, WWC2, LATS1, CDC42EP1, GEMIN4, BTF3, NUP153, NASP, ANKLE2, CAST, TPD52L1, SPIN1, RSRC2, RARS1, EIF3B, PBXIP1, KRI1, HADHA, UBE2J1, KANSL1, PBRM1, PYGO2, SENP3, PLEKHG3, CCDC9B, MINK1, PHACTR4, CDT1, EPPK1, CPNE8, MARCKSL1, DENR, ABL1, DGCR8, HECTD4, KANK1, PODXL2, RFC3, ICE1, AP3D1, THOC1, THOC2, SIPA1L2, CDCA2, RABGAP1, TACC3, SUV39H1, ZMYND8, TOMM70, RACGAP1, RSL1D1, NIFK, LARP7, HERC1, HLA-A, SRFBP1, HJURP, ZKSCAN1, MFF, NCBP1, HIP1R, MAP7D3, MRTFA, PCBP1, GPHN, BAIAP2L1, SHTN1, PPP6R1, TOR1AIP1, PPIG, BOP1, PEA15, ZYX, PGK1, ZCCHC8, GNL1, UBA5, RRAS2, TRIM29, GPC3, TTYH3, RPL32, ICAM1, GPKOW, DDX41, ZC3HAV1, DDX54, SAMD4B, SPTAN1, SAP30BP, FBXO4, VRK2, GMNN, FOSL1, CDK1, PAPOLA, CHAF1A, SLC30A1, TJP3, UBR5, ACIN1, HTATSF1, HNRNPH3, DDX59, TXNDC9, HNRNPC, CHTF18, PRKAB2, TRIP10, ABTB2, SKA3, RBMS2, ELF1, AHCTF1, TROAP, CANX, RIOX1, SEC23IP, BAG2, MITF, USP8, PAF1, COBLL1, H1-4, FTSJ3, GDAP1, UBR4, MAPRE1, ITSN2, ESYT2, KCTD12, PAWR, MADD, CPNE3, FMNL2, SIPA1, STIM1, LIG1, ECT2, SRSF11, RBM45, MTA1, AUP1, MED14, CAMK2G, XIAP, GOLGA4, WBP11, BLM, KIF21A, KDM2A, FRYL, NFAT5, PXDC1, SLC29A2, CXorf38, PXN, CDC23, SAFB, RBBP7, MELK, EHBP1L1, SLC4A1AP, REPIN1, IL1RAP, IRAK1, ACLY, MPST, DYNC1H1, TBC1D10A, AMPD2, MCM4, PPP4R3A, GRB10, SUPT16H, EFHD2, CREBBP, CARMIL1, CDK18, PA2G4, AHNAK2, RPS3, FNTA, PGM1, ATN1, TAF9, WDR62, ELAVL2, PYCR2, REXO4, CENPF, RB1CC1, CORO7, TNIP1, CPSF4, YKT6, BTAF1, ALKBH5, NONO, UBTF, GMPS, PKMYT1, PI4KA, TERF2, BICC1, EEF1D, WDR7, TBCC, BOLA1, DNMBP, COA5, STAMBPL1, TCF12, EML3, RPL24, TPD52L2, MACROH2A1, USP7, PFKFB3, HMGCS1, RPRD1B, SETD1A, SLTM, VCL, TMEM51, RELCH, NFIL3, CD2BP2, PJA2, SOWAHC, ZEB1, FOXO3, DYRK1A, MEPCE, PATZ1, CCNB2, DDI2, RAP1GAP, CIZ1, STAT1, USP10, TRMT1L, SLC45A4, PNN, KANK2, FXR1, CCNK, SSH2, PRPSAP2, PHKB, KIF11, SMARCAD1, COPS3, YTHDF2, ARFGAP1, POLA1, ITPR3, SRRM2, CDK17, USP5, KIF13A, NEXN, YTHDF3, BASP1, RBMS1, TLE3, TRRAP, UTP18, MAPKAPK5, UBA1, GRIPAP1, PFKP, LYN, NCOR2, ATAD2, NDC80, BCAS3, GIT1, GLCCI1, CPLANE1, PKP4, NUDT22, RPL4, RRP15, CAD, GBF1, ARPP19, TAB2, TTC21A, GSK3B, NBEAL2, DIAPH1, ITPK1, EAF1, PRKAR1B, NKAP, VPS72, MRTO4, PIN1, LIFR, TOPBP1, UBL4A, RBM10, SKIC2, BAIAP2, TANK, ZDHHC5, MLLT1, DIP2B, TOP2A, TP53BP1, MAP2K2, TPR, PLEKHA2, EHD1, PRRC2B, EIF2B4, PPP1R10, MEF2D, PRP4K, CUL4B, CDK7, EPB41L1, MED9, METTL3, KPNA4, MTRR, COPRS, TXLNG, ABCC5, SACK1H, RCOR1, BRIP1, GTF2F1, NAA15, SMG7, DBN1, DDR2, DST, LUC7L2, SART1, SLC1A3, PHIP, PRKRA, TNRC6A, SNX12, PEX14, CHAMP1, ARHGEF12, SLC43A3, RAD18, U2AF2, ASF1B, DBNL, APBB2, RMDN3, HBS1L, IRS2, PRKCA, YEATS2, SYMPK, ASPSCR1, MPZL1, STIM2, CSRP1, NES, RAB3IP, NSUN2, HCFC1, CAVIN1, GPN1, PCM1, VPS13D, RAB11FIP1, LPP, DLG5, PALM, AAK1, PKP2, HOXC10, AHNAK, FOS, BIN1, TPRG1L, ACTN4, GPI, PIMREG, GSS, CTNND1, PRPF38B, SKP2, SSR1, ELOVL5, BRD4, FANCE, KANSL2, SLC6A9, SMARCA4, RAN, EHBP1, SNX2, CHAF1B, NCK1, NDC1, ORC2, MYPN, NCOA1, IKBKG, MACF1, RAD51AP1, NOL6, STAT5B, DDX51, SCYL2, INCENP, TMEM209, WDR70, BOD1L1, PHLDA2, LGALSL, HTT, STX4, CCDC9, ZNF579, KIF14, CSTF2, RIC8A, NECTIN2, TRIO, CRTC3, FER, NCAPG, LIG3, SMG9, HELZ, PUM1, EXOC7, YTHDF1, PDE12, MCM2, LSM14B, SLC7A5, EFR3A, LDB1, PPP1CB, KMT2A, POGZ, LEMD2, PARP10, RBM27, BCL2L13, MIA2, EIF4G2, IMPACT, NOP14, ARHGAP35, TNRC18, SERBP1, PRPF3, PATJ, VPS37A, PRKCD, EIF2AK4, ASCC3, DCUN1D5, SPTBN1, SYNE2, PALLD, SP140L, ATXN7L3B, KIAA0319L, PABIR1, KNOP1, HEBP2, DYNC1I2, ESPL1, NAT10, RAI1, SOX13, NOL3, RBBP6, RIF1, PSMA5, TMEM230, PKM, FARP1, SLC20A1, NAPRT, KIF2C, COPG1, CDC6, UCK1, GDA, ATG9A, CRK, ATP13A3, CD2AP, ARPC1B, GTF3C2, LAS1L, NELFE, PHLDB1, TRIM24, PUF60, CTDP1, PQBP1, PHF2, EHD2, FMNL1, MAPRE2, AKAP10, MARCKS, KIF1C, ADAR, TUBA4A, PSMA4, TTK, CCDC6, TCP1, COBL, ZNF428, PARP12, HSPA4, NSRP1, COIL, SRSF6, ARHGEF2, PCYT1A, SMARCD2, ZBTB7A, PFKM, UBXN8, ZC3HC1, NOS1AP, BPTF, MOV10, ATXN1L, C1orf35, RAD23A, MARK2, NSFL1C, TEX10, NAV2, BRD8, ZC3H4, PAK2, PPHLN1, PPP1R12A, DNAJC1, NCOR1, MAP2K3, NCKAP5L, RPS6, CDK16, ATF2, SRGAP2, MYBBP1A, USP16, SUGT1, DDX21, PCBP2, PPP1R18, WWP2, CEP72, MCMBP, RPL12, POLE, SREK1IP1, ZNF185, NUP93, RRP1B, PDCD4, JADE3, PACS1, MBOAT7, ARID1B, RMP64, BCLAF1, ARL6IP4, ZNF787, RRBP1, CREM, TK1, CTTNBP2NL, INIP, PATL1, LIN37, RALGAPB, KIF20A, EIF4A3, NHSL3, MEF2A, PODXL, SIRT1, PARN, STRAP, ARFIP1, CEPT1, CCNT2, VGLL4, TONSL, IWS1, CTU1, PPA2, RPS6KB1, LRCH3, PLPP3, BAZ2A, SLC12A4, AP5Z1, RAB12, RB1, TTC33, L1CAM, SASS6, EYA3, NAB2, MED19, DIS3L2, ASAP1, HYCC1, MARK1, S100A11, ANKZF1, HMGN1, CCNL2, CWC25, JPT1, C12orf43, NME1, RIPOR1, SPAG5, NUMA1, EXOSC9, SMC4, LIMA1, DIP2A, AP3B1, TJP1, DFFA, CDK12, FOXK1, FLVCR1, SLC30A6, AMBRA1, RBM15B, DSG2, PSRC1, STYX, TJP2, NSMCE3, PSMB10, PARD3, INSRR, CTTN, ARHGAP1, CHD4, SORT1, BRWD1, PSMA1, KTN1, ATXN2L, HSPD1, RANBP2, CXXC1, OSBPL5, CHMP2B, WIZ, SORBS2, KNTC1, MTMR12, MPLKIP, UBXN1, INF2, CDCA8, VEZT, SNX30, TIAL1, PHLDB2, APPL1, PPP1R35, RPUSD2, TRA2A, SLK, OGFR, GOLGA3, GFPT1, CASC3, ZNF280C, SLAIN2, DNAJC6, LASP1, HPS5, PTPN2, CSNK2B, RAB6A, RIOK2, SRA1, EPN1, MYO1E, TRIOBP, PHRF1, ATP2A2, PLCL2, PPME1, TBC1D25, RASAL2, YIF1B, ASNSD1, PIEZO1, USP42, HMCES, NCAPD2, NLN, NIPBL, TACC2, C1orf52, EPRS1, CBL, PSEN1, MDC1, ABRAXAS2, AP1M1, KDM3A, KMT2D, CHP2, YTHDC1, IKBKB, ASMTL, TEPSIN, CHD1L, GAPDH, AFTPH, PKP3, HDAC4, ARHGAP19, EIF3A, SNRPA1, PDLIM5, PANK2, ATRX, KMT2B, ZC2HC1A, RACK1, NUP88, RPS6KA4, DNAAF2, RCC1, ENAH, SNX4, KIF15, C9orf40, TBC1D13, SLC1A5, DOCK7, ARHGEF7, NADK, PCNT, TRPS1, PGAM1, CCDC124, HDGF, PTBP1, SRRT, CASP8, PAPOLG, BYSL, LRRC59, CIP2A, SLC38A7, AGFG2, WIPI2, WWC1, RSBN1L, UBE2K, TNRC6B, TAB3, SVIL, DUT, PLAA, YLPM1, LSM14A, PPIP5K1, CSDE1, PELP1, CC2D1A, DOCK1, WWTR1, ZNF217, SNRNP70, HOOK3, HEXIM2, ERBB2, YTHDC2, CETN2, EIF3G, ERCC5, EEF1G, ZC3H8, EGLN1, SNX1, ARHGAP29, MTMR3, KDM1B, TNK1, WASF1, CHEK1, PARD3B, BABAM1, HUWE1, FUBP1, MICALL1, PGRMC1, RRP1, DHX34, INTS10, PLCG1, GIGYF2, KIF18B, ITGAV, HSPBP1, FTSJ1, IGF2R, ZBTB21, JMJD1C, DYNC1LI1, BAD, FANCI, UBE4B, STK10, NCOA2, OAS3, NTHL1, FLAD1, BCAR1, OXSR1, FOXC1, CAMKK1, DAB2, SRSF8, DCP1A, MTA3, RHBDF2, GRAMD1B, SQSTM1, MATR3, SENP7, OTUD5, GOLGA2, DIDO1, ACAP2, NUP160, DAP, STK11IP, HOMEZ, NMD3, KLC2, NUP50, PTPN11, EIF4H, PPM1F, KIF13B, TIMELESS, ARHGAP17, SNTB1, ZCCHC7, MAP3K5, COMMD10, DDX55, ILF3, MEA1, DTX3L, PPM1H, NCAPH, MYO18A, GTPBP1, RBM26, ARCN1, ATL2, SNRNP200, SRSF9, ADD3, RAPH1, INO80B, THRAP3, MORC2, URI1, ADNP, SFPQ, PALM2AKAP2, SRGAP1, PSMA3, FAM193A, GTPBP4, TPI1, BRAF, TFIP11, PPP1R9A, BRD3, TRIM16, NUP107, ARK2N, IVNS1ABP, SBNO1, ZMIZ2, SMARCC2, EVL, CCAR1, RPA1, TAX1BP3, SNTB2, ASPM, TREX1, BNIP2, FOXP2, RANBP9, INTS9, ZNF768, YBX1, BAZ1A, PTRH2, TOP2B, DDX5, ATRIP, PPAN, MTCL1, C15orf40, CDCA5, TRA2B, NEDD4L, OGA, EXOC2, CGN, NOP16, MPP1, FAM219A, LRWD1, RRM1, DUS3L, TDP1, ARID4B, NUP155, APC, ARHGAP42, TTC28, CTR9, AJUBA, DUS2, DICER1, TRIM33, FOXK2, KNL1, NUDC, TRIP4, FOXC2, FXR2, TCOF1, ACD, CBFB, CELF1, HMMR, PFKFB2, TCF20, HNRNPD, DCAF6, FANCD2, PHF1, MECP2, ARHGAP12, POLR1G, KAT8, VIPAS39, FLYWCH2, NOP56, RANBP1, SPHK2, ACTN1, SLC12A2, PDXDC1, SLCO4A1, TRIP13, ZC3H18, XPO1, ARFGEF2, VDAC1, ANLN, RECQL, SH3BP5, JUN, SSB, TRIP11, KIFC1, KDM5C, TERF2IP, SCAF8, PAK1IP1, RSBN1, SH2D4A, EIF3J, UBE2O, OCIAD1, MORF4L2, LMO7, QRICH1, COASY, NR2C1, MSL1, AMOTL2, EIF4B, SLC2A1, SYVN1, NHERF2, BRAP, HIRIP3, GSDMD, PROSER2, CLASP2, DDX1, PCNP, TSSC4, SOX3, MKI67, MARK3, PNISR, EAPP, TRIM47, FKBP1A, VIM, PRRC2A, PGRMC2, GPATCH8, TBC1D9B, ZNF574, FCHO2, NAF1, EHMT2, DNAJC5, GLG1, SCML2, SDE2, SCAF11, HDGFL2, AGFG1, BAP1, PPP2R5D, CIRSR, TBC1D5, DAXX, FASN, SAV1, PRR11, FBXO11, SNRPA, DDX50, POLDIP3, TSNAX, BET1L, GPRIN1, GPRC5A, TOM1L2, TES, ZNF384, LRRFIP1, KAT7, SPECC1, GPATCH2, CNNM3, NHERF1, KLC4, DAB2IP, CMIP, BAG6, CAMSAP1, NPM1, PAPSS2, SURF6, ARGLU1, ATP2B1, ZFYVE21, SF3A1, PMS2, DYNC1LI2, CXCR4, PTK2, PLA2G4A, PDLIM1, SRF, EXOC4, ARHGEF1, TGOLN2, PARP1, POU2F1, LTBR, CDK13, DHX32, ANAPC1, CARS1, PHKA2, SEC24C, AKT2, TNS3, MTDH, ADRM1, POLD2, SMG1, PLEC, ENSA, PPFIBP1, ESF1, DNAJC15, BCORL1, BRD7, QSER1, PAXX, EIF4ENIF1, BAG4, BUB1B, NMNAT1, SMC3, DHX15, KIF22, CD44, TNS1, SLC46A1, RER1, STRN, FKBP3, VSIR, CBS, SMARCA2, BCL10, ZFYVE16, NAPG, STRN4, EIF2AK2, BCL9, GOLGB1, HDAC1, AAAS, ARHGAP4, RYBP, RTN4, KIAA1671, DCTN2, NR3C1, AKAP13, PEX16, RBM14, RAF1, BCL9L, PPP1CA, FBL, EPS15L1, SGPP1, LARP4, NFKBIE, RANBP3, CPSF6, ZC3H14, XRCC1, SAMD1, SPEN, MRGBP, MAF1, POLR3C, MED1, ELP1, EIF4EBP1, PHF14, DHX29, ZFYVE19, ZNF609, DPYSL2, MAP3K6, COG7, DENND4C, ARFIP2, PRKAR1A, RPTOR, CHD9, ANKHD1, SF1, BCAR3, KANSL3, ZMYM3, SNX27, PLEKHA1, RBM33, NSD2, SH3PXD2A, PCDH7, WDR59, SNIP1, ABCD1, NCOA3, NRDC, OSBPL8, TCEAL4, ADCY9, RPRD2, FMO4, MASTL, PRDX1, CCDC93, OSBPL3, KHDRBS1, LEO1, HNRNPL, CLASP1, DAGLB, TOM1, TINF2, PPIL4, API5, HNRNPDL, PDE4D, RPL29, SORBS1, TTC7A, TRIM32, SMARCA5, CENPC, SF3B3, VAT1, RTF1, NAA10, RING1, NOC2L, SART3, COPS8, RANGAP1, TMSB4X, MED13, MYH9, SON, YOD1, PABPC1, HECTD1, H1-5, C18orf21, SIN3A, PDE3A, PIAS1, VPS50, MIER1, RREB1, MYADM, UBR1, ZNF106, EFR3B, CTNNBL1, SLC9A1, NAV1, FOSL2, RPAP1, LMNB2, NRBP2, HEATR5B, TARDBP, CREB3L2, UBE3B, KDM1A, SH3KBP1, TAF15, SNAPIN, RPL18, ADD1, NEMP1, FOXP4, NF1, ATXN7L3, ZNF830, ZNF644, BNC2, SUPT6H, ALG3, RAB3GAP2, DMXL2, CHMP5, EXOSC5, SLC35B2, KDM2B, UBXN7, RRM2, TOR4A, UBAP2L, BRAT1, IRF2BP2, ZRANB2, PRKD3, UACA, CDH10, PRPF40A, PRCC, STIP1, USP36, HOOK1, LLGL1, ZNHIT6, TFG, KIF4A, ROBO1, RPS6KA1, ARRB1, ZKSCAN8, EEF2K, ZNF638, OTUD4, DMD, HP1BP3, UIMC1, ACTL8, SRPK1, STK26, XPO4, TASOR2, WDHD1, TOR1AIP2, CCDC102A, PWP1, SHARPIN, TIPIN, NHSL1, PTPN9, CLN3, RELB, C19orf47, DNPH1, CBX5, MAP4K4, KIF23, RPS14, APIP, NCAPH2, RBM23, PRMT2IP, ERCC6L, MISP, PSEN2, ARFGAP2, MRTFB, OXCT1, MED13L, CCNL1, PABPN1, CEP55, SLC1A4, WNK1, CTAG2, EIF2S2, PGM2L1, MECR, ORC6, MAPK1IP1L, CDC27, TCERG1, SIK2, BBX, ABL2, CCDC86, NFX1, TFRC, TASOR, GATAD2B, USP6NL, ATF7IP, NEDD1, LRRFIP2, RAD17, ERBIN, GPBP1, TUT7, ARID2, KHSRP, PI4KB, HNRNPA1, SAP130, WAPL, LUC7L3, WDR44, LYSMD3, SGTA, SMARCAL1, ACSS2, CEP97, CLCN7, NGRN, AFF4, MAP4, JUND, NEDD4, LIMCH1, PEX19, MSH6, ILRUN, PHF6, EIF4G3, CDC42EP4, STK3, IFT22, DSN1, KLHL22, KCTD5, CNNM4, RPS2, NOSIP, PHAX, CHD1, MCM7, EIF2B1, SNAP23, SAFB2, TMPO, SENP1, ABRAXAS1, BACC1, NFIC, MTM1, SRRM1, CAP2, IGF2BP1, CHLSN, CRIP2, RBM4B

Column: elife-59885-fig6-data1.xlsx-Clustered_Output-T_Gene_names
Caption: of either DMSO or APC/C inhibitors (APC/Ci), 400 µM apcin and 25 µM pro-TAME (**Figure 6—source data 1**)  Phospho-proteome data and clustering analysis of mitotic exit triggered using CDK inhibtion under either control or APC/C inhibited conditions
Genes (1437): SUPT16H, GTF3C3, SENP6, VIRMA, PAK1IP1, RILPL1, DAB2, AUP1, GTF3C4, HEATR9, DCAF15, CAD, G3BP1, SMARCA4, OCIAD1, PIAS1, WASHC2C, ADAM9, KIF20A, FLNA, RBMX2, CLASP1, QSER1, DUS2, SETD2, EZH2, SPHK2, ESYT2, DIAPH3, PELP1, PTRH2, ARHGEF10, MYO5B, METTL2B, USP20, BRAP, USP10, MRGBP, KMT2B, KTI12, RBM39, WASHC5, PPP1CA, NCAPD2, RASAL2, ZNF280C, VCL, SRSF1, ROBO1, TBC1D10A, PCNT, DCP1A, IGF2BP2, AHNAK, HDAC2, CBX4, APBB2, SAP30BP, DBN1, SNAPIN, GLG1, MFAP1, USP15, NBN, DPM1, MAP7, PRPF38B, POLD3, PHLDA2, CDCA8, ATG16L1, DYNC1LI1, PKP4, SF1, ZMYM4, SMARCD2, TRIM29, SON, NCAPG2, HNRNPD, RAB1A, U2AF2, GOLGB1, ABL1, GIGYF2, RSL1D1, BSG, ITSN1, DDX3X, NIBAN2, SCRIB, MRTFB, VSIR, EHBP1L1, DDX51, DKC1, SPAG5, MARCKS, BAIAP2, GATAD2B, MACIR, PRKAB2, TBC1D5, RAB6A, PPME1, PHAX, BRD4, NUFIP2, C2CD5, ITSN2, CDC42EP4, NUP188, WDR77, DNAJC2, FIP1L1, CBX5, SPART, ANKLE2, ROCK2, LARP7, SMNDC1, ENAH, TOR1AIP2, MTRR, PPM1G, GTF2F1, AGFG1, DNTTIP2, EP300, PPIP5K2, USP9X, RING1, TARS1, PNN, RNF213, TKT, ARHGEF18, PSMA4, NCAPG, ARK2N, NUP35, BCAR3, GTF2I, INTS12, DOT1L, FBXO28, CIZ1, ZNF622, MEPCE, NFAT5, RAB3IL1, PAICS, MPZL1, FTSJ3, BOD1L1, USP7, SYMPK, TACC2, RARS1, MARK2, KNL1, ASCC3, SLC12A4, AAAS, INSRR, ZNF106, CCNB2, RANBP2, ATXN1L, NASP, YBX1, ZCCHC7, SLC4A7, MYH9, EEF1D, NEDD4L, NUMA1, GSS, RBM26, NEMP1, PAXBP1, PTPN2, ZC3H13, IQGAP1, UBE2O, TIMELESS, SLC30A1, AEBP2, RTF1, NUP54, SLC35F2, LASP1, CLCC1, NCOA3, CC2D1A, DPYSL2, LIN54, DCTN1, ATF1, SLC46A1, DDX39A, DUT, ATN1, HNRNPDL, TPX2, INCENP, WDR47, IGF2R, AKAP13, NUP133, RPS2, RPS6KB1, PARP1, RPS14, PTPN9, DDI2, TSC1, EXOSC9, MELK, TROAP, EPRS1, HTATSF1, GTPBP1, DIP2B, RAB11FIP5, OTUD4, PARD3, NCK1, LSM14B, GPATCH8, TFRC, LUC7L2, PRP4K, GOLGA2, NELFE, RECQL, APEH, SART3, VDAC1, TMX2, MLLT3, CAST, ZC3H8, KIF4A, BACC1, SPAG9, SNTB1, SF3A1, CCDC6, MCAM, RPL23A, USP6NL, HUWE1, RRP15, GPHN, CASKIN2, ATRX, BUB1, TJAP1, PDE4D, BRAT1, OSBPL10, BET1L, DNAJC15, SET, NUCKS1, NR2C2, BAD, EPB41L1, CSNK2B, RAMAC, HDGFL2, TFG, EAF1, PHF2, TAOK1, MED13L, PHACTR4, EYA3, CEP72, TRAM1, NUP88, YRDC, ABCB1, SEC23IP, WBP11, ELP1, VDAC2, R3HDM1, NEMF, FMNL1, HAUS8, HEATR5B, FERMT2, VAPB, MLXIP, PXN, ATXN2L, EFHD2, MASTL, KLC2, MYO1C, GCFC2, CHAF1A, UFD1, DIDO1, CRTC3, OGFR, ZNF609, ILF3, GDA, FOXP4, CTDP1, ITPK1, UNC45A, MAD1L1, TXLNG, STIP1, EPS15L1, RBM15, CAVIN1, POLDIP3, RAI1, RELCH, LARP1, NCOA7, WDR44, CDC42BPA, KIF22, THOC2, CARS1, SUPT5H, MED1, UHRF1, CAAP1, PROSER2, BOLA1, RIC8A, MED26, SORBS3, CCDC124, ARHGAP11A, OSBPL8, KDM3B, MTFR1L, SELENOS, ANAPC7, SNTB2, TP53BP1, LRWD1, LIFR, ERCC6L, ANAPC1, SNAP23, RNF169, ATP2A2, TJP1, CLASRP, RHBDF2, NHSL3, KPNA3, DNAJC21, KHSRP, EHD2, MTX3, ABI1, HACD3, DSP, PALLD, TRAFD1, SRSF6, ZNF148, WAPL, CDK13, TOP1, WIZ, FLVCR1, MOCS2, SLC39A10, TAB1, HDAC1, PKN2, PI4KB, HDAC7, DNM1L, ESYT1, SGPP1, EDC3, LRBA, SRSF8, UBR5, REEP4, EIF4G1, NAP1L4, NUP93, TASOR, GCC2, LARP4B, SNRPA1, DHX29, MICALL1, PTDSS2, SCAF11, MARCKSL1, SMARCA5, PIKFYVE, CNOT12, MBD2, ZNF384, RPRD2, PRC1, CCNK, BLM, RPUSD2, ZC3H11A, UPF3B, PPP4R2, WNK1, EGLN1, USP5, PGRMC2, EMG1, MIA3, BPTF, NOL8, SORBS2, UBAP2, VIM, MAP7D1, PHIP, PRKAR1B, ZNF579, ATXN2, CPSF4, TGS1, LAS1L, ROCK1, TTLL12, PABIR2, TRIOBP, SRPK1, AKAP10, BORCS6, LIMCH1, HPS5, PDCD4, NELFA, HOXC10, EPB41L2, PAPSS2, SVIL, TEAD3, FAM76B, RPS3, MEF2D, COBL, GPKOW, RAF1, TMF1, SLC2A1, IARS1, TPI1, TOP2B, MTCL1, XRCC1, ANTXR1, EIF2A, DIAPH1, HELLS, NOP56, ADNP, RBM4, RPS6, SPECC1, SH3KBP1, TRPS1, H1-2, BASP1, MRTO4, ZNF592, GPN1, CDK1, CEP170, BYSL, MTBP, YEATS2, SFPQ, SPECC1L, CARMIL1, POLA2, SAMD1, TGFBR1, C2CD2L, KIAA1671, ZRANB2, NFKBIE, CAMSAP3, ARHGAP17, ZC3H18, CASK, FLII, KMT2A, WAC, RBM7, CARHSP1, DOCK7, SGO2, ARPC5L, ATP2B1, STAT5A, SH3BP5L, SORBS1, BCAR1, MYO1E, BIN1, KATNA1, SMARCC2, EP400, GAPDH, SLC12A6, INTS13, THRAP3, SLX9, SYNRG, PNISR, APPL1, STX16, RPP30, CHAF1B, RBBP6, ARHGAP4, PDCD2L, DIS3L2, ELAVL2, TPD52L2, NUP42, SKP2, SRFBP1, RPRD1B, WDR7, PABIR1, NOPCHAP1, CANX, PLCL2, TRIM25, ILRUN, SDE2, PIGA, UTP14A, NSRP1, IFT22, MTDH, RAB31, NMD3, DENR, STAU2, KMT5A, RALY, NCAPH, RBM33, PPAN, TCP1, ORC3, PYCR1, FRYL, SKIC2, RBM8A, PSMA1, GPRIN1, MORC2, PALM, SDAD1, ATRIP, ADD3, TRAPPC8, BAIAP2L1, ZDHHC5, HAUS6, RB1, SLC43A3, MTA3, PLEKHG3, PLEC, GRB10, WDR70, RNF113A, WDR75, FKBP3, DGCR8, KDM1B, PBXIP1, LYN, TBC1D15, TACC3, PSIP1, ASPM, ARL6IP6, GOLGA3, LMNA, TOPORS, ACBD5, RPLP2, LMNB1, RAD18, SUV39H1, STAT5B, SLC38A7, ICAM1, RANBP3, H1-10, LEMD3, SCYL2, SYNE2, DDX39B, EVL, RACGAP1, ZBTB7A, CASC3, TTC7A, REPIN1, EIF5B, OSBPL3, CDC27, RPL22L1, STX10, ANKRD17, COPA, MGRN1, HMGN1, UBE2K, TANC1, OXCT1, TUT7, PPP1R18, ABRAXAS2, PDCL3, FLYWCH1, LIG3, PHF14, DCTN2, SPATS2L, DMXL1, OGA, SCAP, KDM2A, SYNJ1, XRN1, FLYWCH2, NUP214, MAP3K1, ZFYVE16, DDX21, EIF3E, RBM6, PCBP1, MDN1, TMCO1, SOD1, NUCLEOLIN, SACK1H, WIPF2, EDC4, VAC14, IL1RAP, SRSF7, XPO4, SENP3, ERBB2, BAG3, APC, POLD2, PACSIN3, ANLN, ARGLU1, ZYX, TGOLN2, BLOC1S1, HSPBP1, RRP1B, COPE, CAMSAP1, CBX3, AATF, RBMS2, AHCTF1, TMX1, PLK1, TRIP11, KITLG, CHD1, EIF4EBP1, MADD, EEF1AKMT2, NAPRT, NIPBL, FOXC2, ACLY, ESF1, SHTN1, MAP1S, LRCH3, DTX3L, NCBP1, CDT1, TDRKH, NDC1, SMTN, CELF1, DCUN1D5, AFAP1, ASMTL, HSPB1, KRI1, SPEN, PPP1R13L, FOSL2, PGK1, ERCC6, DENND1A, BAZ1A, ARID2, NDE1, AJUBA, MYH10, ANKS1A, PI4K2A, TOE1, RPS6KC1, PRKAR2A, ARHGAP5, AP3B1, HSPA4, ARHGEF12, NVL, STUB1, EHBP1, TMEM115, RPL19, GAPVD1, SSX2IP, SETX, KIF11, CHAMP1, RRP1, TEPSIN, NUP50, SLC9A1, ZFYVE9, VPS50, EPS8L2, STX4, EIF3H, SURF6, GAS2L3, IVNS1ABP, NUP98, PRRC2A, CETN2, GPRC5A, STRIP1, FAM193A, ZZEF1, ZNF263, ERBIN, TCF3, SCAMP1, ZNF217, LAMTOR1, TNS3, SARAF, PRRC2C, PRPF3, MPHOSPH8, TERF2IP, PTPN1, NFX1, ATP6V0A4, TTC33, NHERF1, TRIT1, HYCC1, MSTO1, HNRNPUL2, RPL17, PPP4R3A, ZNF318, CAV2, TNRC18, RAPH1, PGRMC1, ABL2, NAF1, YLPM1, PAK4, RPS20, ERICH1, STK10, IRS2, KLC1, COBLL1, EGFR, WDR26, USP47, FLNB, TANK, SNRPC, KMT2D, HNRNPL, EIF4B, CAMSAP2, ACSL3, ALYREF, HERC1, SRP72, MYADM, LEMD2, TRMT112, PPP1R12A, MAP4, ZC3H4, BCL2L13, DNMT1, DCLRE1A, SCML2, CD83, PIEZO1, TRIP4, RAVER1, DNAJC1, ACBD6, HNRNPA3, EAPP, VAT1, COIL, BAZ1B, EXOSC1, RAD51AP1, USP36, MACROH2A1, PSMD1, C12orf43, CFL1, FGD1, NOP2, PSMA5, NUP58, CDCA3, SNRNP200, CENPF, FNBP4, DNAJA1, PRCC, PRPF40A, TRIO, GLCCI1, ELOA, ATP7A, HIRA, SEC31A, ARFGEF2, POU2F1, SORT1, CAPG, EIF4G3, KAT8, PPID, SYVN1, ZNF644, RBM10, CDK12, DDX50, NCOR1, PCYT1A, CDK16, NFKB2, NIFK, TMEM41B, FOXA1, TRIM28, UPF2, C1orf35, CHLSN, PHKA2, ACTL6A, RNF20, RBM14, PPIL1, LIG1, PCM1, HOOK3, SAP130, WRNIP1, RPA1, CCNL1, RIF1, BMS1, PPP1R10, NR2C1, ARHGAP1, TLE3, HJURP, MID1, ZC3HAV1, TRIM41, GOLGA4, SLCO4A1, MARK3, ARHGAP35, KIF23, ZFYVE27, PPFIBP1, TTK, CPNE3, METAP2, SPAG7, SBNO1, MINK1, UBXN7, ARPC1B, HCFC1, LGALSL, NFIC, SH3PXD2B, TNRC6B, HGH1, MYPN, COMMD10, NOSIP, PHLDB2, DTL, ARID1B, KRT18, ABCF1, SIRT1, THOC5, SNRPD2, PEBP1, MPRIP, TOPBP1, PPP6R3, ZC3HC1, RBMX, OSBPL11, JUN, CEP43, CHD4, ALKBH5, LIN9, BBX, RPS3A, DYNC1LI2, FKBP15, COPG1, USP8, BAG1, NOP58, HMMR, EHD4, LIMA1, TNS1, PRKAB1, CSTF2, DENND4C, TMEM209, HDLBP, KIF18B, PPIG, KIF21A, NBEAL2, SAR1A, ZMYND8, STAMBPL1, DFFA, DYNC1I2, DBNL, CYB5B, WDCP, BAG6, DSG2, PRRC2B, PLA2G4A, NAA30, PCNP, ZC2HC1A, RAB20, NUSAP1, IBTK, MACF1, NUFIP1, PGM5, DHX16, TAOK3, GPS1, DR1, PHC3, MYG1, ERMP1, U2SURP, POLA1, CTNND1, SURF2, SLC1A3, HIRIP3, LEO1, MDC1, TSNAX, CCNL2, RECQL5, MITF, LRRFIP1, ARFGAP1, ZFHX3, UBE2S, SAMD4B, PRKAR1A, ZNF830, ZCCHC8, PWP1, ACAP2, ROR2, NCOA2, FASN, NSD2, BAZ2A, RBM4B, VRK2, NCOR2, SUB1, TICRR, EIF2B4, CCAR1, H1-4, MBOAT7, RPL18, MSL1, RBM15B, LYSMD1, ORC2, ARHGEF16, MTA1, CKAP2, PKM, PYM1, PARP4, VPS37A, EBAG9, ZMPSTE24, IRAK1, EIF3G, ERAL1, ITPRID2, DDX42, CBX8, C1QBP, NCAPD3, MECP2, AGAP3, SF3B3, HOOK1, TK1, ACACA, TPR, ITPR2, SEC16A, NKTR, TMEM245, CCDC86, SEC14L1, PTPN12, PGM1, CHD3, RPTOR, HIP1, CDC23, YAP1, NOP14, LSM14A, RBM12B, SIN3A, DCK, PPFIA1, CNNM4, PKP3, PDLIM1, AFF4, ARHGEF2, PBK, KRTCAP2, TUBA4A, KANSL1, NOC3L, ADD1, HMGXB4, ESPL1, TBCC, PBRM1, ASAP2, SRSF11, TOR1AIP1, EHD1, PLCG1, RRP8, UBR4, TLN1, BUB1B, USP24, ANKZF1, FHOD1, MISP, VGLL4, ARHGEF5, LMNB2, UBE4B, SLC35B2, H1-5, PNPLA6, EIF4ENIF1, SLC7A5, EXOC7, ZFC3H1, SETDB1, SRRM2, BLTP3A, MYO9B, IMPDH2, ARHGAP32, PPA1, MFSD6, TOM1L1, FARP1, CREBBP, PRR11, XPC, RRP7A, IRF2BP1, RAB12, HNRNPK, CENPN, IFI16, STIM1, SQSTM1, NECTIN2, SCAF1, PYCR2, LUZP1, CRTC2, HSPD1, COPS3, MAP2K2, SERBP1, SRGAP1, CASP2, MAP3K20, EIF3J, MAF1, CXADR, TRIM56, TBC1D13, TRIM24, RPL32, VAV2, RAB30, BRD3, GTSE1, POLR1G, PDS5B, RNF214, NUP210, PPP1CB, PAPOLA, SUGT1, NEXN, NSUN2, CIAPIN1, ARFGAP3, PRKCA, SLTM, EYA4, HNRNPA2B1, CTPS1, CALD1, DMAP1, HNRNPA1, XRCC6, SRRM1, YTHDC2, ADAR, MYO18A, BCL9L, PRR12, PDS5A, NAV1, HP1BP3, CDCA2, CIT, PUM1, ZNF574, OXSR1, SRSF2, NKAP, FUBP1, AAMDC, TWF1, MATK, ARID4B, SLC6A9, NAT10, UIMC1, RSF1, RASA1, SSB, RBM25, PUF60, GORASP2, AARS1, BCAS3, LRRC41, PPP1R14B, RB1CC1, ARHGAP12, ASAP1, TOP2A, KAT7, EXOC4, MTMR14, PXDC1, NOL6, KIF13A, PSEN1, BABAM1, DNAJC9, MYCBP2, IGF2BP1, MYBBP1A, LPP, RRBP1, PABPN1, SF3B1, OSBP, MSH6, SLU7, CTTNBP2NL, ABLIM1, PATJ, BCOR, RAP1GAP2, ERCC5, ANAPC2, RFC1, DLGAP5, PFKFB2, CUEDC2, TNS4, OTUD5, NONO, GRAMD1B, PTK2, TFIP11, NES, FYN, CLASP2, EPPK1, TAF7, EIF2S2, PODXL2, PHRF1, SMC4, MCM6, PIMREG, DNAJC5, SMPD4, PKN1, NEK9, EPS15, TFDP1, SPTBN1, NF1, CWC25, MAGED2, TSC22D4, IFIT3, CTDSPL2, KTN1, SMARCAD1, ARHGAP21, TP53BP2, SSRP1, SMN1, COPB2, SOAT1, DDX1, NPM1, OSTF1, CSRP1, LMO7, CDV3, TMUB1, TJP2, ACSS2, MTSS2, TCOF1, UBR1, ALDOA, SNUPN, NUP153, MCM2, ZBTB21, BRD2, TCF20, NOLC1, PEX19, CDYL, UTP11, FKBP5, SNX4, MFF, STMN1, HNRNPAB, PARN, ZNF638, PHGDH, HECTD1, ASXL2, INTS10, DNTTIP1, UTP20, MCM3, ZNF185, TFAM, TMPO, JPT1, NUP160, PDLIM5, DAXX, CIP2A, KPNA2, PARG, MEA1, BCLAF1, NMT1, SND1, MCPH1, PCF11, UCKL1, LATS2, CIC, TXNDC9, CDS2, PDAP1, KMT2C, NAV2, PAK2, SH3PXD2A, RNF40, PSMB10, SAFB2, CLIP1, PFKP, MAP7D3, BLOC1S3, SLC16A3, SRF, NUDT9, TANC2, DDX20, DDX46, MICAL3, RPL12, SLAIN2, RBM17, ABCA7, CHMP2B, MAP2K5, UBAP2L, WDR62, RPS6KA3, MAP4K4, NRDC, NR3C1, RABGAP1L, DNMBP, STRBP, METTL16, YY1, TAF3, DHX32, RMP64, EIF4G2, PSMD2, GSE1, WDR74, TSC2, AIF1L, AKIRIN2, MCM4, AAK1, MLF2, DAGLB, BRAF, SCAF8, CDC6, SYNPO, SLC4A2, PHF3, TRIP10, SLC4A1AP, RPL4, RRAS2, HMGA1, CD2BP2, ACIN1, PRR14L, MKI67, RRM2, TAF10, C2CD2, ABCC4, ZC3H14, BORCS5, PA2G4, HSPH1, SNX2, EML4, KIF1C, SCFD1, CPSF7, SP100, PEA15, PIEZO2, IRF2BP2, EHMT2, TRIM33, RSRC2, GFPT1, POGZ, FOXK2, PALMD
